Paper: PMC12758824
Source: Rummagene, which extracts columns of genes from supplementary tables. Genes are given as human symbols even where the study used another organism, and not in the table's order.

Column: pntd.0013875.s001.xlsx-Sheet1-Table_S1_Differential_expression_of_genes_between_deceased_group_and_recovered_group_during_S1
Genes (120): ABCA8, ACTC1, ADAM12, ADAMTS7, ADAMTSL1, ADCY10, AGR2, AKAP12, ARHGEF10, ARHGEF25, ARSL, BCAM, CACNA2D1, CAVIN1, CCDC8, CDC42EP5, CDH11, CDH2, CHGB, CHRNA2, CLDN1, CLDN4, CLEC4F, CNTN1, COL11A1, COL14A1, COL21A1, COL6A1, CPA3, CPA4, CPNE7, CST1, CTHRC1, DCLK1, DCN, DKK1, DPYSL3, EDIL3, EDNRA, EML1, FAT1, FBLN1, FGA, FIBIN, FJX1, FLNC, FN1, FOXC2, FOXJ1, GAP43, GDF5, GPC1, GPRC5A, GREM1, GSTM1, HSPG2, HTRA1, IGFBP1, IGFBP6, IGSF11, ISLR, ITGA8, ITGBL1, KIRREL1, KRT7, LARP6, MATR3, MFAP4, MMP16, MMP7, MRC2, MTUS1, MXRA5, MXRA7, NNMT, NQO1, NR2F2, NSG2, NTM, NTS, PAMR1, PARVA, PCDH10, PCDH18, PDGFRL, PKDCC, PLA2R1, POSTN, POU3F3, PPP1R3C, PRSS12, PTGIS, PTPN14, RBP1, RGS4, RHOJ, SCARA3, SCN5A, SERPINA3, SH3RF2, SHISA2, SIX1, SLC7A2, SMIM38, SNAI2, SORCS2, SRPX2, STC1, STC2, STEAP2, STRA6, TAGLN, TEAD3, TENM3, TENM4, THBS2, THSD4, TREML4, WFDC1, ZIC2

Column: pntd.0013875.s002.xlsx-Sheet1-gene_id; pntd.0013875.s002.xlsx-Sheet1-gene_name
Genes (5): DAAM2, E2F2, HS3ST3B1, MMP8, SLC1A3
